Paper: PMC12163403
Source: Rummagene, which extracts columns of genes from supplementary tables. Genes are given as human symbols even where the study used another organism, and not in the table's order.

Column: mmc1.docx-0-Supplemental_Table_S1_Top_10_DEPs_identified_by_the_centrality_analysis_using_PageRank_method_for_Day_1_overpressure_normalized_to_Day_1_sham_group
Genes (10): PRKACB, DNAJB11, ELAVL1, ACTG1, H3-3B, PSMD4, SNRPD1, CTNNB1, RPS15A, HDAC1

Column: mmc1.docx-1-Supplemental_Table_S2_Top_10_DEPs_identified_by_the_centrality_analysis_using_weighted_rank_method_for_Day_1_overpressure_normalized_to_Day_1_sham_group
Genes (9): SDHB, PARK7, BRIX1, SOD1, EIF3F, POLR2E, CTNNB1, RPS15A, PSMD4

Column: mmc1.docx-3-Supplemental_Table_S3_Top_10_DEPs_identified_by_the_centrality_analysis_using_weighted_rank_method_for_Day_9_overpressure_normalized_to_Day_9_sham_group
Genes (9): NDUFS3, HSP90AB1, ACTG1, H2BC1, RPS23, PLRG1, ALB, EIF5B, CCT3
